Paper: PMC13736916
Source: Rummagene, which extracts columns of genes from supplementary tables. Genes are given as human symbols even where the study used another organism, and not in the table's order.

Column: 41522_2026_1085_MOESM1_ESM.pdf-2-Targeted_genes
Genes (13): AHR CHGA CYP1A1 CYP1A2 CYP1B1 DDC GAPDH IDO1 LGR5 MUC2 OLFM4 PCNA TPH1
